Paper: PMC4914103
Gene lists read by software from the paper's tables and supplementary files (Rummagene). Names were converted to human gene symbols, whatever the organism studied; row order is not kept.

Column: supp_gkw225_nar-03580-met-k-2015-File006.xlsx-Table_S5-Unnamed_0
Caption: SUPPLEMENTARY DATA
Genes (126): SMIM29, ZNF343, RRP9, VPS8, GPR62, ARL6IP1, SIN3A, TPM3, COLEC11, MYO19, MYO1H, VSIG10, SEPTIN9, CCDC51, ST13, SNX3, H4C1, ABHD14A-ACY1, TREX1, NEIL1, PARP3, TOR1AIP1, ABHD14B, ARPC1A, TOR1AIP2, ZNHIT3, ABHD17A, UNG, ARPC1B, GGNBP2, NLRP9, PNLDC1, ALKBH2, SMG1, SIKE1, RPS10-NUDT3, UBAP2L, SPIC, EWSR1, COG7, AAMP, RPL29, FBXL3, H3C2, ALLC, VPS39, EMID1, NUP210L, CCNT2, EPN1, RPS15A, PDAP1, RAMP3, GPBAR1, AVL9, REXO1, TMBIM1, SYCP1, HNRNPA3, HSD17B6, H1-1, PNKD, RASL10A, CLN5, CCDC93, HMGA1, RAB3GAP2, CYP2A6, PKD1L3, UBR4, LSM5, SLC22A6, SLC30A5, IST1, LTAP1, ACMSD, ACY1, BAMBI, ATP6V1C2, UBE3C, PCBP4, RHBDD3, SHPRH, RFPL4A, WSB2, KCTD10, UBR2, H3C1, NUDT3, PLA2G4F, ARL1, MYCBP2, APC, SHISA5, SLC25A17, TRIM38, PIGW, USP30, PLXNB1, H4C2, TMEM87A, ABHD14A, CFAP141, ULK4, NFE2L2, ATP8B3, CYP2A7, GGA2, ARPC2, CTNNB1, DNAH12, H2AC4, UBE3B, TMC2, RFC5, GAS2L1, KLF16, MAN2C1, MUC3A, ARF4, SNRPB, GRM1, CHRM1, PDE12, ATRIP, NPHP3
